Paper: PMC13510821
Source: Rummagene, which extracts columns of genes from supplementary tables. Genes are given as human symbols even where the study used another organism, and not in the table's order.

Column: v1.xml-Table_1-Marker
Genes (5): CD70, CD34, CD80, CXCR4, CD44
